Paper: PMC9684472
Gene lists read by software from the paper's tables and supplementary files (Rummagene). Names were converted to human gene symbols, whatever the organism studied; row order is not kept.

Column: 41467_2022_34879_MOESM4_ESM.xlsx-Fig5f-Unnamed_0
Genes (15): CCL19, CCL2, CCL21, CCL3, CCL4, CCL5, CXCL10, CXCL13, CXCL9, FBLN7, ICOS, PDCD1, SGPP2, SH2D1A, TIGIT
